Paper: PMC6938624
Source: Rummagene, which extracts columns of genes from supplementary tables. Genes are given as human symbols even where the study used another organism, and not in the table's order.

Column: 13148_2019_799_MOESM3_ESM.docx-0-Gene
Caption: associations of individual CpG sites with higher versus lower liver fat accumulation. Additional file **3**  Additional file 3: Table S3. Differentially Methylated Regions with p-values <1.0 × 10-4 of DNA Methylation in Cord Blood with Liver Fat Accumulation in Childhood*. Table S4. Differentially Methylated Regions with p-values <1.0 × 10-4 of DNA Methylation in Child Peripheral Blood with Liver Fat Accumulation in Childhood*
Genes (8): MDM2 BTNL8 SLC9D1 DLX1 FBXO47 NEURL3 SEC14L2 PROB1

Column: 13148_2019_799_MOESM3_ESM.docx-1-Gene
Genes (19): ADNP2 CARD11 TRIM11 TBX15 CCL8 HLA-A TRIM15 DUSP22 OPRK1 FGF14 SCARF2 BCLAF1 MGAM TRMT44 JARID2 MAP2K5 DPP8 ASPNAT C14orf39

Column: 13148_2019_Article_799.nxml--Unnamed_3
Caption: associated with liver fat in children (Bonferroni corrected p value cutoff < 0.05/22 = 2.**3**)  Associations of 22 adult non-alcoholic fatty liver disease-associated CpGs with liver fat fraction in childrenGeneSKIDHCR24SARSPHGDHTXNIPSLC7A11SC4MOLCOX6A1P2**LOC100132354**RPS6KA2GARSSLC43A1CPT1AASAMSREBF1SLC9A3R1TBCDZFR2SLC1A5LINC00649**ABCG1
Genes (16): SREBF1 TXNIP SLC7A11 SLC43A1 DHCR24 CPT1A TBCD CLMP MSMO1 NHERF1 SKI RPS6KA2 PHGDH ABCG1 ZFR2 SLC1A5

Column: 13148_2019_799_MOESM4_ESM.docx-0-Gene
Caption: Table S1 and Table S2 show the CpGs with p values < 1.0 × 10−**4**  Additional file 4: Table S5. CpGs with p-values <1.0 × 10-4 from Epigenome-wide Association Study of DNA Methylation in Cord Blood with Higher versus Lower Liver Fat Accumulation in Childhood*. Table S6. CpGs with p-values <1.0 × 10-4 from Epigenome-wide Association Study of DNA Methylation in Child Peripheral Blood with Higher versus Lower Liver Fat Accumulation in Childhood*
Genes (23): ATP6V0A1 KIAA1217 ZSCAN9 MACROH2A1 KLB CRYBB3 AGAP1 RPRML NKX2-3 RTN2 NCKAP5 GP5 NAV2 ZNF605 FGF1 MYO10 GTF2F1 MICALL2 FBN2 USP20 PANK2 LDLRAD3 MROH1

Column: 13148_2019_799_MOESM4_ESM.docx-1-Gene
Genes (35): NRDE2 CLVS2 SGK3 EPN2 CRYBG2 PANX1 THADA CD22 ALX4 HEPACAM HM13 BTRC DUSP22 VAT1L SERTM1 TNIK GABRB3 LDHA KIF1C MRPS14 SLCO6A1 FASN CLUH PTPRN2 ESPNL HPCAL1 CDYL WNT7A IRS2 NPY LINGO1 KIF20B CBFA2T3 MUC5AC PRSS1

Column: 13148_2019_799_MOESM2_ESM.docx-0-Gene
Caption: accumulation are presented in Additional file 1: Figure S1a and Figure S1b. Additional file **2**  Additional file 2: Table S1. CpG with p-values <1.0 × 10-4 from Epigenome-wide Association Study of DNA Methylation in Cord Blood and Child Liver Fat Accumulation in Childhood*. Table S2. CpG with p-values <1.0 × 10-4 from Epigenome-wide Association Study of DNA Methylation in Child Peripheral Blood with Liver Fat Accumulation in Childhood*
Genes (22): SLC5A8 NPHP4 B3GNT9 P2RY1 MYL3 MYOM2 NRL NEK3 NKX2-3 DCK GPX1 MICAL1 LMF1 FBXO47 MACROH2A1 CC2D1B NCKAP5 EHMT1 DENND5A F13A1 GP5 ROBO1

Column: 13148_2019_799_MOESM2_ESM.docx-1-Gene
Genes (56): PLK2 PSG5 COL13A1 GPR132 CHST15 RNF220 CLDN14 TNFAIP8 SLC9D1 CXCR5 EPN2 FASN DPYSL4 LINGO1 PIWIL1 ACSS1 ALX4 HLA-A BIN3 SYNGAP1 ASCL5 MUC5AC SEC14L1 CHCHD5 GRM7 SFRP1 ZFPM1 ERMARD BOP1 ATP11A MARCHF3 CTNNA2 FRMD4A ZNF783 C1QTNF1 PTPRS ZC3HC1 HOXA3 HOXC13 HOXD3 SORCS2 KCNK18 UBAP1L RTN1 TPSG1 SH3BGRL3 DHH ADARB2 SPAST SDC1 MXD3 KIF20B FGF10 SLCO6A1 NOXO1 TPST2
